Gene lists read by software from the paper's tables and supplementary files (Rummagene). Names were converted to human gene symbols, whatever the organism studied; row order is not kept.

Genes (1928): MIS12, IGLON5, COL19A1, TMEM38A, MYO10, HYDIN, SEZ6L, KIAA0319L, FANCF, EPB41L4A, RANBP9, CXCL5, TSNAX, ECHDC3, TP53TG3D, LEFTY2, INPP4A, LARP1, PGR, ZXDC, ATG4D, CD24, TM4SF5, CLCN3, PIK3IP1, PRTN3, C6orf62, NTHL1, RELL1, SFN, NTRK2, PSMG3, C1QTNF3, MTMR11, IGDCC4, ABCA12, ZBTB37, INSM1, TRAPPC3L, CAPZA1, CEPT1, ZNF232, ENO1, FNIP1, HOXA7, VEGFC, STMN4, ADAMTSL3, B4GALT5, CD6, RNF31, NUDT6, OR4F15, MYH1, MNMIP1, BMP4, EFL1, KCNJ1, SLC6A7, VSTM2A, CEP95, LRRC36, TIMELESS, LTV1, CD40LG, B3GNT9, PDIA6, MSTN, SIGLEC10, P3H2, NT5DC3, EARS2, STAB2, DSG2, RAPGEF1, ASAH2, EVL, CPLX2, RHCG, GABRG1, HBA2, LCP1, TRPC6, ARHGEF37, PTCHD1, DUSP8, GDPD3, PRSS8, PRR5, FAM111A, LRP4, NFKBIE, MYO18B, PRTG, MMP11, TM9SF3, WNK2, THSD4, UQCRQ, DUSP22, CACNA1A, MCC, MAPK9, GPR132, CPNE6, ITGA2B, YOD1, ZCCHC14, KCNJ9, ACTA1, EPS8L1, KCMF1, HBM, MYO16, LMOD1, TLR8, OLR1, SLC35F6, MTMR7, ADAMTS13, NRP2, ABCD1, PABPN1L, H2BC7, KATNAL1, DUOX2, OR8J2, MED18, EIF4H, USP31, DNAJC3, MUC3A, GUCA1C, ANXA1, RNASE3, CYP27A1, ADGRG7, APOBEC3D, CAMK2D, ACTN2, CDKL5, RIC3, PLXNA4, CRAT, PIP5K1B, ACAD9, OR2M3, AXL, PAN3, NEUROD2, NDUFAF3, SREBF1, CTSG, FRMPD2, GIPR, NOX4, UBXN2B, GRAP2, TMEM154, FOXJ2, ACTC1, GRIA4, MN1, P3H4, SLC35D2, OSBP2, RCAN2, IGF2, KIR2DL4, SIM2, TNFRSF21, UNC45A, MRPL27, CLIC5, AQP7, COL2A1, XPO7, HNRNPLL, LAMA3, DHRS9, ABHD4, PPAN, PCNX3, RHOJ, WDR27, PKD1L2, PKHD1, GEM, EEIG1, CXADR, CAMK1G, CPNE8, PEG3, RALYL, MUC16, UPB1, GTF2IRD2B, CHMP4A, COL9A1, CFAP20DC, SLC25A51, CPM, CXCL3, MCEMP1, CCNY, PSG4, NOL8, C19orf18, RNF152, DNAI3, OR5A2, PRDM16, MTARC1, FUT6, BROX, TMEM74B, WNT4, LGALS2, EPB42, GLT1D1, OR2T6, NCS1, DRC11L, STMP1, PEX6, SPACA6, KCNB1, FGF13, HGD, PTPN18, SPINK4, IL1R2, SEMA6A, ERICH6B, KIR2DL3, DNAJC5G, CPOX, PAFAH1B2, C8orf34, SYT8, SPSB1, ADAMTS16, TSPAN7, LAT2, TULP4, SLC12A1, PIGBOS1, KCNE1, CARHSP1, RGS18, HPN, COL8A1, MOCS3, FSIP2, ENTPD3, GPNMB, PCYT1B, PRSS3, RNF24, AR, HMGN2, FSD1, CPA3, TSPYL1, OR4D2, DLK1, ZNF502, HEMK1, NOVA1, ACCS, PPEF1, PLIN2, TAF9B, ANO6, TACC2, H3-4, H4C3, CARMIL1, TNXB, CLDN11, CD28, COPZ2, PHOX2B, CRTC3, PAMR1, FBXW9, PLCH2, GATAD2B, CEACAM8, SYT6, ERGIC1, MIDEAS, SMARCD1, FAT3, CENPW, KRT78, FAXDC2, TSG101, HAPLN1, BMP5, UQCC5, OR51C1, FAM13C, GCNT1, ZNF662, KMT2D, RAB3D, FER1L5, PTPN22, HYCC1, SLC1A2, DNAJC5B, IRX4, GJA4, ADAMTS12, SENP5, SCAP, CYB5R2, NT5C, CASR, SUSD4, PAX5, RNF103, GPBAR1, USP12, ANK2, GALNT5, RBBP5, ENGASE, NKAIN2, TMEM184B, ANXA13, SBK3, APOE, FANCE, NCR2, CHCHD10, NFASC, C10orf53, COL11A1, CASP2, ZDHHC22, ZNF384, FHL1, RIN1, STRN3, OR52N5, MSH5, CHIT1, RASGEF1A, CEACAM1, CNTFR, DHRS3, GABRG3, LIPA, CSMD2, THAP5, TAS2R46, AHRR, GPRC5B, CLTB, SCGB1D2, CFAP74, DACT3, EMC9, XDH, GRIN3A, SRSF6, SCFD2, CUL9, TGFBI, CHRND, ZNF784, CD8A, RAB6B, MMRN1, NCKAP5L, ASXL3, ARPC2, DNAAF8, NUP62, SCIMP, STXBP4, CHRNA2, GAD1, CRISP1, SLC38A4, DACH1, ERO1A, MPP4, LARGE2, APOL2, SLC22A8, TRIM15, APOO, GPR34, HIVEP3, TCN1, CLC, LRRN3, SERPINA4, ATP13A5, SCART1, DGKG, ITPRIP, DYRK1B, PLEKHG6, SYT12, H4C4, CLUL1, EMB, SIGLECL1, LILRB4, MDFI, NBPF1, ITIH2, KLRC4, PPP3CA, TOP1, OGT, ITPKA, FOXI2, FAHD2A, CTNNA3, TYMP, TNS1, NRK, ACTG2, H1-2, PCDHA4, PHEX, KCND2, ANKRD31, SREK1, SERPINB10, FAM186A, HOXB9, GGT6, DDN, C4orf17, KLK13, TYW5, SNX27, SP7, ILDR2, EGFLAM, NME8, CYP4F3, DNAJB2, MCM4, CHRDL1, GLDC, SLC2A5, BLOC1S3, ZNF846, GBGT1, SLC18A2, GUCA2B, ACADS, ACKR5, PAIP2B, GUCY1A2, NTRK3, RMND5A, TP53BP2, PATE4, CCHCR1, ROMO1, ZNF587B, GRM4, ICA1, MMAA, RHAG, COL5A3, OR56B1, ANKDD1B, VPS33A, LIN7B, WDR93, CACNA1C, PLEKHH1, HOMER3, TMEM40, PRPF19, DUSP7, MISP, FFAR2, APOBEC3H, SLA2, OPALIN, BAZ1B, BTBD1, CBX4, PIH1D2, LYPLA2, TGFB1I1, GLTP, TMBIM4, LMBR1L, IRX6, SPDYC, CBX5, NME6, TYMS, FAM135B, TLCD5, ABLIM3, PPP1R1C, CCNQ, PSMC1, ZNF580, LYL1, ANKS4B, TRIM59, TBX3, HKDC1, LILRB3, PHYHD1, LAMC3, HILPDA, ZNF470, JMJD8, PEX39, SEMA5B, CAPN13, PROM2, CLEC2L, TNN, SPATA45, NACAD, MILR1, SPATA1, RBP3, E2F4, C3orf52, SDR9C7, CEMIP2, MSL3, VSIG1, GRID2, LMCD1, PROS1, NPIPA1, HUNK, SLC26A3, PRDX3, CAMK1, CTTN, OR10J1, KCTD9, PCLO, DAP, SLC2A1, MRPL55, LRRC74B, KIAA1549L, FBN3, GRWD1, DCP1A, MBNL3, TCF3, SIM1, TPMT, TRIM55, GASK1B, NANOS1, ZMYND12, HIGD1B, AP2A2, ST6GAL2, H2BC5, MCOLN3, SERPINA1, CEACAM4, SLC68A1, C16orf54, VAV2, H2AC4, PLIN4, PTPRT, RGS10, PAX4, CORO2B, ALDH1A3, NDUFA1, MECOM, TMCO5A, AP5B1, ZNF358, SEMA6D, LIPJ, LOC102723971, FOXP2, GREM1, TMEM182, KLK2, METTL6, LRRC46, TPSAB1, TNFSF10, NTM, RASD2, LLPH, ROR2, KCND1, AGBL4, MPPED2, PIP5K1C, AKR1C8, COLGALT1, LDLRAD2, PXT1, AQP1, ST8SIA2, OR2A7, HMCN2, PIGO, POTEF, DRC10, MRPL49, AQP2, POPDC2, LRBA, SLC4A11, BAG4, FAP, SMAD6, NPTN, DIPK2B, SBNO1, ZNF483, SH3KBP1, CDC42, NFIB, RPS21, NDUFS5, ILRUN, SLC22A15, ZNF185, ASXL1, CYLC2, SHANK1, CDCA7L, OR52E4, SH2D1B, FEM1A, ICAM5, SLC9C2, ADCY10, PRRG4, SAMD1, PCDH7, RPA1, KIRREL1, ITGBL1, FAM234B, TPD52L1, ELMOD3, ACRBP, C17orf67, PAPPA, XAGE2, KCNH2, GABRR3, RENBP, TIMM8B, HINT3, CACNA1H, CAT, CDC34, INO80C, AGBL1, FAM149B1, PERM1, CCDC190, ADGRF3, LFNG, PTHLH, MISFA, PAH, GALR1, S1PR2, FCHSD1, H4C8, KIAA1217, CACUL1, SUSD5, OR1I1, H3C8, LAMP5, RAD21L1, SLC13A5, TAOK1, PLAC8, SERPINE2, BMPER, BOLA2B, LEF1, PRXL2A, SALL2, NOP53, PRUNE1, SPANXN1, MARCKS, ATP9A, OR4N5, ADGB, PTPRE, C19orf67, ZSCAN4, TG, LHFPL6, CD226, RNF222, PLIN3, VASN, MUC19, KBTBD6, BAG3, GCG, RNASE2, SHOX, EFHB, KCNK10, VWA5B1, ENO2, ERMAP, LINGO2, AFDN, EPB41L1, CYP4Z1, RPTN, UNC80, SLC8A3, CEACAM6, DLX1, ANKEF1, SIRPB1, SPRING1, LRG1, SOBP, RNPS1, FBXL17, KLLN, RECQL4, CD151, AK5, MYBPC2, ITGAX, SLC22A5, NECTIN3, RFESD, PGA3, ANKRD17, MYLIP, MISO1, ABCC3, PDZD8, HHIPL2, PARVA, USP54, ATP6V1B2, ZFYVE28, RET, TUBG2, EBF2, LENG8, UBE2QL1, TMC1, SCGN, ZNF83, BST1, CSF1, SIPA1L3, HRG, UBE2G2, ASIC1, TIMM10, OR11G2, MR1, CLEC14A, CXCR2, SPARC, SGPL1, RUSC1, TMT1B, CLCN7, IL4R, SOX5, NLRP14, GABRD, RRBP1, PPP1CB, ATF3, TAF5L, ARID2, MIGA2, OR3A2, CHST12, ARID4A, RPS10, DDX19A, IL17RB, TLE3, NDOR1, FOXO6, SLC39A4, NPTX1, SINHCAF, OPA1, GADL1, EVA1A, GRIN2B, NUBPL, PXYLP1, TWIST2, NKD1, FCRL1, ALDH5A1, PLEKHH2, PAQR7, SIGLEC1, RIN2, WNT7A, BZW1, RELT, TLR7, CDA, UBP1, TRIM42, RPS16, DCLK1, HLA-DRB1, ATXN7L1, H4C6, TLCD3A, TTLL7, PIWIL2, RBM48, SNAPC4, ETV5, GPR141, B4GALNT3, TTC39A, JADE1, PROB1, TMEM100, PLCG1, NRGN, MORC1, TMPRSS6, SUOX, SYT9, A4GALT, FER1L6, PHACTR3, PPP6R1, RASGRF2, ZNF536, CFAP65, DYNC2I2, CEBPZOS, CXXC4, DNAH3, DEGS1, TEX26, GLYATL1, PNRC2, MEGF10, NAGK, CTC1, MASP1, CRADD, TAL1, MEIS1, ADNP, CSKMT, FAM110B, TNR, TIMM10B, MAPK8IP2, NAP1L5, ANO1, LSM5, OSTM1, GATC, PPP1R37, SYT5, TLN1, TMEM184C, PLIN1, CYP2S1, EPN3, ASAP3, KMT2B, WNK4, GJD2, ZNF14, ZNF683, GMPR, ASB15, PCSK2, PTPRF, GP6, NCKIPSD, TSHZ2, MS4A3, PHF13, TMEM33, TMEM171, VSX1, ITGA11, NEFH, FAT4, FMO1, DPYSL2, NRROS, EFCAB13, ANKRD36B, KLHL32, TMPRSS4, PEAK3, NCKAP1, OR10H5, LAMB2, HSH2D, PLEKHG1, PYGM, VARS1, OR2AG1, SCN3B, MACC1, PCDHGA11, MTX1, CYP3A4, DONSON, COL3A1, LPAR5, LRGUK, HDHD5, TBC1D16, SCN4A, CEP19, REEP1, IGF2BP3, TRIM21, HEPHL1, FOXC1, LDLRAD4, GTF2H5, LRP1B, PRXL2C, BMF, TMCO1, NRBF2, RALBP1, FGFR4, AMOTL2, COL6A5, GPX6, RELN, CRCP, TRIM16, COL27A1, SLC24A5, MOBP, PER1, PHF2, CNR1, GSPT2, GNA12, COL28A1, ZNG1A, C1QA, FTCD, ARHGEF11, RASGRP1, TSPAN12, GNAO1, EXOSC7, TSPYL5, LPCAT2, NRL, OCLN, SYNC, NRXN3, LOC107986837, LUM, SDR16C5, TREML1, ERF, IQCF3, SET, TSPO2, HBG1, VTA1, DGKI, KLHDC8A, UQCRH, UBAC1, PPP2R5C, KCNH7, CISH, POPDC1, HSD3B2, COL16A1, RAD54L2, FKBP1A, IL36R, ATF4, EGFR, GGA2, RIMS2, CD300A, UBE2U, MISP3, ANKRD22, PVALB, ST18, CNTNAP1, HMCN1, GLI3, ANKRD40, MS4A4A, TMCO2, INKA2, ATRIP, SMU1, NMNAT2, GAPDH, NPY5R, OTOGL, LAPTM4A, MALSU1, PPP1R3G, OR8D1, FAAP24, GBP1, CRLF3, EAF1, BCL6B, CARMIL3, MORC4, CSPP1, PLEKHG4B, ZCCHC4, MRE11, SERPINE1, ADCYAP1R1, PKHD1L1, PTPN21, ME1, C1orf162, JAM3, TGM2, TPI1, SPTSSB, RNF214, ZSCAN29, PCDHA10, GUSB, HMBS, NLGN2, HERPUD1, ADAMTS18, EREG, COG8, GPR26, PHAX, GNMT, AKR1C4, SACK1A, RUNX1T1, USP53, PEAR1, AP1S3, AMBN, COL6A1, S100P, STK40, TAF10, SLC9A1, STAG3, ACY1, CNTN2, ARTN, DNM2, GABBR2, MGAT4C, PHGR1, PDPN, TSHZ3, SLC36A2, GRIK3, GYG2, PKP3, FAXC, SCYGR8, LMAN2, MLXIPL, DENND5A, FCMR, TSKS, PPIF, GRM5, MMP8, MAPK12, NPY2R, MACROD2, CDH8, BIN1, RING1, TNFAIP8, KLF11, CDC26, BEGAIN, UNC79, SPHK1, CAPN8, HBD, CSMD3, LIN7A, HNRNPD, SWI5, SEM1, ZFP37, ISCA1, OR51I2, TBX18, H2AC11, TDRP, OTOA, IGDCC3, GPAT2, MYOM3, KCP, SPTB, HIVEP2, VCAM1, SELP, REXO1, C5AR2, NAIP, PGRMC2, TMED10, ATG9B, PLEKHA8, MYPN, KLHL25, ERVMER34-1, NPAS3, CHP1, TMEM79, NDUFB3, SLC34A1, MPV17L, ST7, IFITM10, CBX7, LRRK1, GIGYF1, CKMT1B, OPRM1, GPR152, RALGPS1, ZNF562, DTX1, HSD17B8, PABPN1, FPR2, GTF2H2C, ENDOD1, LY6D, CEACAM21, CWF19L1, EIF3C, PAX9, C16orf82, CX3CR1, ARMC9, NF2, OR4D1, CYS1, MFSD6, ADPRHL1, B3GNT2, ACYP1, CD74, DISP3, RELCH, NPY1R, HLA-F, DCT, IRF2BPL, SAR1A, TFAP4, ISG20L2, MICALL2, CNTN1, SLC16A3, GOLGA7B, PLD4, TP53INP2, FCN1, PCDHGB3, POLR1F, CCK, TENT5A, ELFN2, MGAT4B, STAT5B, RGS7, CSTL1, ZBBX, MGP, TSR3, FGL2, RGS8, DBR1, AK1, MUC6, ENPEP, DNAJC12, SLC22A7, VTN, SLC14A2, CSMD1, RYR2, NCAM2, MARCHF6, PRDX6, CHST9, ECM1, SHANK3, FASTKD1, EXOSC6, CMKLR2, PLCL1, PCK2, NPRL3, MAGI2, CTNNAL1, MNDA, ARMC12, RAP2B, CPEB3, FCRLA, UBA2, TMEM132B, TMEM107, LRRC47, IFNGR1, CLGN, SLC5A2, PNO1, SLC25A48, MOB3A, PTPN3, GRTP1, AZU1, LRTM3, KLHDC8B, ADAMTS9, AGPAT4, ALOX5AP, HS3ST1, FAM78B, HIKESHI, RBM11, METTL2B, SPEG, ASF1B, ACVR1C, CEP131, NUDT19, DDX55, OR52W1, ENKUR, KLF12, NSMCE3, HCN1, ASZ1, SYT13, TMEM59, THAP11, GABRE, RNF168, DPCD, H4C11, SH2D3C, PRKAR1B, TMEM192, SLAMF1, DEFA4, KRT2, CALHM4, PCDH15, RGS17, PMPCA, ZFHX4, LILRA1, ZNF774, RBPJL, RABGAP1L, FAM180A, PARP1, RPP25, CACNA1G, PTCH2, ABCC12, ANGPTL3, ATP10B, HOXB6, CXorf65, EDAR, ZNF628, DNAH9, ZAP70, LRIG3, AFAP1L2, SYT14, CYP19A1, CRABP2, NFU1, REV1, TUBB8, TBX1, TMEM120A, REELD1, C20orf204, IFI27L2, PODXL, ELOVL6, NENF, HACD3, FITM1, UBE2D4, MSH6, SLC19A3, GRIK5, MAP1A, GTPBP6, ARL11, ETNPPL, CTSV, HES2, PLIN5, SAP18, LETMD1, BHLHE41, FYTTD1, RBM4B, GFRA1, PI3, PRRT1, MBD2, TARM1, DRC7, ACAN, LRCH4, FAM227B, MRPL30, ALDH1L2, STXBP1, ATP8B4, KCNJ16, CDKN2B, FUT9, SGSM3, TMEM82, MBD6, ARID3A, ADAMTS6, IER3, DCST1, SETD1A, PANK1, VPREB3, ROBO4, HOXD10, CDH1, SLCO1A2, NRXN1, INAFM2, MMP17, NUP210L, ABCC6, AP3B1, ZNF184, SERPINB13, H2BC13, TESK1, MED15, TRPM3, NMNAT1, ALDH2, PLOD2, IGFN1, NLRP12, CDH18, KAZN, STRIP2, DMTN, GNG11, PRKACG, KREMEN2, OR2B6, ZNF99, TBXT, MUC17, SAMD4A, PPP1R14B, MSR1, GOLGA6L10, UBE2T, POU5F1B, KSR1, SOWAHA, ANKRD2, KGD4, MUC1, SLCO2A1, ATP8B2, SCIN, KCNK17, CDKN2D, TRPV6, REG3A, GSTM3, PCED1B, AKAP19, APCDD1, RASGRP4, P2RY12, ARHGEF4, PIGR, FGF23, HOXA2, CCDC187, FBXW12, KBTBD8, RHBG, CCDC83, RIT1, TST, SLX4IP, LARP1B, AGPAT1, ROBO1, PAX1, C1QC, SMC1B, ABCA8, RPE65, PRELID3A, PCDH1, PHACTR2, UROS, TRAPPC2B, SPX, GZMK, RAB30, TPD52, TSPAN19, NDUFB6, KLF2, BTNL9, PRCD, DKKL1, SYNE3, OR5M1, TMEM26, RNF225, MDC1, RNASE1, DNAH6, TMEM132D, RNF26, PDLIM3, COL11A2, ITGA8, FUT7, PIP4K2A, TAX1BP3, SMCO1, RPL37A, WFDC10A, CETN3, MDM2, SKI, NOTCH4, SPNS3, SPTA1, ST8SIA3, HPX, ARMC3, TGM1, IDH3A, PPP1R13B, NR6A1, PNMA2, CORIN, MSANTD2, VOPP1, GAS2L1, TGM3, EPHA5, NRCAM, LAMA4, HSPA5, PSME4, CXCL1, RAPGEF5, MUC5B, CPNE5, C1orf198, C22orf31, IGSF5, PNP, CRP, ERBB4, PHACTR1, ZNF430, CDHR1, MGAT3, KLHL2, GSG1, TNNT2, HHIPL1, CECR2, POLR2I, PCDHB14, DEF8, SERPINB11, PRSS53, SPATA31H1, FXYD3, SHANK2, ESPN, HPD, ZNF586, CCDC185, SPDYE2, SERPINF1, NFIX, CYSRT1, HTATIP2, DAW1, PLEKHM1, SHLD1, BEND4, PTCRA, ADRB3, WNT10A, RP1, SMOX, ADGRL3, TRMT9B, WHRN, EVC2, KRT23, CCL23, SORCS1, RIPOR3, MYO3B, INTS7, CACNA1D, EGF, ZBTB39, CELF4, IL20RA, AMH, DGKQ, TPM3, FLT1, ZNF444, GLI2, OR7A10, DZIP1L, PPM1N, TENM3, RBM10, H3C7, CRTAP, CELSR1, RD3, FRG2B, MYO7B, TMEM92, CHL1, SLPI, MEPCE, AFG2A, DHRS2, PARD6B, TRPC4, SLC24A2, POLR2J2, L3MBTL4, GADD45G, RASSF8, KCNQ5, SLC6A4, TRPV4, PATE3, DNAH2, ZNF675, SULT4A1, PFKM, TXNL4A, TMEM140, MIER1, ZNF766, CELSR2, SEC14L5, SMTN, ATP8B3, COL4A6, PRDM6, ZNF611, SLFN14, SNX22, RPL18, RERG, CA3, ZDBF2, USH2A, BEST3, SIAH3, KCNA3, OR6B1, SNCAIP, H2BC11, MAN1A1, SULF2, TUBA1A, PCDHB16, CUX2, DERL3, CADM2, TRIM31, BRSK2, MMP28, ZNF440, TIAM2, ATP2A1, HBQ1, MPIG6B, SRCIN1, SLC17A4, TSPAN33, AK2, LAMA1, MIB2, TMEM200C, CEBPE, IL34, CDH11, GPR22, TRIB2, B4GALNT1, AHNAK2, ITGAM, FRMPD3, MED20, MT1X, ARHGAP29, C15orf62, BCL6, OR6F1, SIGLEC12, AGAP2, TRDN, ANXA3, NEURL4, PCCA, DOCK3, CBX6, BRSK1, GP1BA, ACTR3B, CHST2, PCOLCE2, CBLL1, PRKG1, ZAN, FAM229A, LSM14B, OASL, PCSK5, CCN6, KLHL11, ASPG, RAB33B, CCDC88C, FOLH1, XKR4, ABCC9, P2RY6, GCA, ZNF669, SPIRE2, SCNN1A, MLPH, SLC30A8, RCAN1, GNAZ, ATP1A2, UCN, BST2, DUOX1, ROBO2, CDH7, OR4K2, CNTN5, FARP1, SLC22A6, RAB11A, S100A11, RPL22L1, FGFR1, MIS18BP1, MAP3K14, ST6GAL1, SLIT3, LPAR1, EBPL, FTO, OTUB2, ZNF613, H2BC17, PSD3, ZNF546, TXLNA, IFI30, ELAPOR1, CD3E, SGCD, SLC17A3, BRICD5, H2BC10, HOXA10, UTP14C, DYNLL1, FSTL1, SASH1, RILP, KCNJ3, HSPA1A, ATOX1, ELK4, TMA7B, LRIT3, DUS1L, NASP, SMIM35, NPC1L1, PLPBP, PSMD10, VPS26A, ALOX12, RORA, KIAA0753, CDKN1C, TMEM132C, CSF2RA, ESRRG, APOB, TAPBP, CD163L1, APBA1, LACC1, EEF1A1, DRP2, COX15, HECW1, SRPX2, CA12, ZBTB22, ZNG1C, F7, ABCC8, CEACAM3, GYPE, MPL, PRR13, ETV1, AKAP8L, C3AR1, SLC1A1, NKX2-5, HACE1, COL7A1, GADD45B, METTL4, CCDC181, RBMX2, AFAP1, ACSM2A, SPTBN4, GASK1A, NXPE3, SSX2, OR2L2, ZNF454, TNNI1, PCYOX1, MLH1, ODC1, CEBPA, CAPG, GPR55, KCNE5, MSS51, ZNF688, AKT3, PLP1, VGLL3, ERFE, PHETA1, SIPA1L1, ABCB6, TENM4, NCKAP5, TEKT5, CCDC62, MTHFR, CRIP3, CCDC33, PASK, HBZ, PLXDC1, DPYS, PTPRM, HEG1, CFAP46, TWIST1, OR4N2, LAMB3, SCN5A, PPP2R2C, YPEL3, CLVS2, ERBB2, H2BC26, DLX2, SMG8, CFL1, RFTN1, LHX1, ZYG11B, RGS11, ZNF761, SLC6A15, PROSER2, LCOR, GLB1L3, SLCO1C1, HOXA9, HBG2, CLIP2, HAGH, ANKRD6, GABRB3, CDC42EP2, TRPS1, GLYCTK, GSDME, GRIA3, ASB9, SLC9A4, STAC2, CALCRL, HLA-DRB5, IHO1, SLC18B1, SYNGAP1, TCF21, SACK1G, H2BC6, ONECUT2, LMO3, EIF2S3, COL6A3, TP63, TENM1, SLC6A2, FSCN1, PRPF39, IMPG1, PFDN6, NOX3, NDUFAF8, TLR4, NUAK2, EPHA1, KIF9, ALKBH4, SPRY4, CCR1, MMP16, LHX4, CD5, CPNE3, PPFIBP1, TOR1AIP1, RIMKLA, CTNS, ZFPM2, CFAP100, SLC67A2, ACP3, NR4A3, FAM110C, XK, NLRP1, MZT2B, TAFA5, UGT3A1, RAB43, TRABD2B, RGS6, CDYL2, PLA2G7, MT2A, GALNT12, CNTNAP5, VIL1
Column: 12967_2021_3041_MOESM2_ESM.xlsx-LCF2_P0_05-ID
Caption: R program, we screened GDTLs between elderly and young group with the threshold of |Log**2**  Additional file 2. Differential transcript levels of genes in platelets between young and elderly AML patients

Genes (1929): NAP1L5, TWIST2, GLDC, PTPRF, INAFM2, ABCC8, PNO1, GRIN2B, ELK4, ZNF184, MZT2B, GYPE, TNNT2, RUNX1T1, SLCO1C1, ITIH2, RNF168, UNC79, RHBG, PLCH2, KCNJ9, PNP, DRC10, PAX9, FUT6, SRPX2, OTOA, ILDR2, TBXT, LIN7A, ZNF580, COL2A1, PLIN3, PARP1, COL16A1, CAMK1, FCRL1, DZIP1L, NAGK, DUSP8, ITPKA, RIN2, EEIG1, OR52W1, ADAMTS16, ENO2, UBA2, LAMA3, MT-ND3, ASB9, C22orf31, PMS2, H4C11, ATRIP, LRRC46, MTMR11, TRIM31, NR6A1, ZNF611, LYL1, KLHL32, TLR8, MDFI, ICA1, HBQ1, HECW1, MR1, BCL6B, ZNF669, CDKN2D, CFL1, TREML1, DSG2, FAXC, TMEM92, MTMR7, SYT9, RASGRP4, LRRN3, GATAD2B, EPS8L1, DUSP7, THAP5, P2RY12, CDC34, MT2A, KLLN, FAM149B1, RNF152, SLC19A3, HLA-DRB1, MMP17, BMPER, TMEM132D, SOWAHA, MIDEAS, RELCH, RGS7, PSME4, LIPJ, CD8A, MT-ND5, POLR2J2, ZNF440, POLR2J3, CAPZA1, AP2A2, TG, KLHDC8B, PTPRM, ATP10B, FOXC1, SHANK3, B4GALT5, CORIN, KLHL2, PCDHA4, METTL2B, SHANK2, ADAMTS13, ADCYAP1R1, CDYL2, NCAM2, IGFN1, FUT7, NRXN3, CTC1, CLTB, RAP2B, TPD52, TMEM184B, GLYATL1, GTF2IRD2B, EFL1, ASF1B, HIVEP2, RNASE3, PAIP2B, ALOX12, GPAT2, GRIA3, CACNA1D, LDLRAD4, RGS17, HOXB9, KCNK17, TMEM38A, GABRG1, CETN3, ADCY10, RABGAP1L, FBN3, PAX1, PROM2, PCDHGB3, PLCL1, IRX4, CSMD1, PRSS3, OR2M3, LAMA1, CDH8, CXCL1, ECM1, FAM110B, ITGA2B, DTX1, PCDHB14, MOB3A, TULP4, EBPL, RALBP1, LRBA, PTPN22, LRG1, HOMER3, SLC35D2, POLR1F, TIMM10B, ARID3A, CHCHD10, SDR9C7, ROBO4, FTCD, GADD45B, SH3KBP1, DRC11L, GTF2H5, ERVMER34-1, FAAP24, BRSK1, SIGLECL1, SPHK1, CSPP1, XK, CXCR2, KLF12, EDAR, RAB33B, GCG, CDC42EP2, CTSG, HSH2D, TSG101, AMH, RAB6B, HOXA7, PEX39, AKR1C4, ESRRG, SLC22A5, MSS51, OR6F1, OR11G2, PYGM, ANKS4B, HTATIP2, AGBL1, GLB1L3, ZNF613, DLX2, ABCB6, ERO1A, SYNE3, ANXA13, TP53BP2, H2BC11, CRADD, ADAMTSL3, FBXL17, SET, MIGA2, SH2D1B, DYRK1B, NME6, MICALL2, FOXJ2, SLC22A6, ME1, NCKAP5, CYP4F3, AKAP8L, MRPL30, GABRD, VOPP1, MED15, GABRG3, CAPG, BST2, HBA2, ALDH1L2, SPANXN1, UNC80, ACKR5, SLC17A4, MCOLN3, SETD1A, ERBB4, ZNF483, PASK, TBX3, NUDT6, PCLO, GADD45G, EREG, SEMA5B, UNC45A, KRT23, CARHSP1, KIRREL1, GSDME, ERBB2, CYP19A1, H4C3, MACROD2, TP63, FGL2, SLFN14, PLEKHG1, MRE11, ZNF675, CRP, TSPYL1, GTF2H2C, NASP, PIGBOS1, SNX22, ZNF430, CEBPE, TNXB, ADNP, TYW5, RASGEF1A, NOX3, S100P, ARID4A, CXXC4, PRDX3, OR2T6, SMAD6, PCDHGA11, CSKMT, GABRB3, NRXN1, ZNF662, CLDN11, SLC9A1, MPP4, SLC68A1, NPTN, CENPW, ANKRD17, COL6A3, GNMT, KIF9, SLC18B1, PVALB, BAG4, H2BC5, YOD1, CCDC88C, HPD, CHP1, ACRBP, S100A11, ZBBX, OR3A2, PCCA, SLC26A3, ITGBL1, PCED1B, RBP3, UBP1, MT-CO1, IGL, LARP1B, SERPINE2, TAPBP, OR5M1, PPM1N, EGF, VARS1, TSHZ2, CALCRL, PRCD, C6orf62, UBE2D4, XPO7, TRABD2B, C1QTNF3, NEUROD2, COPZ2, UQCRQ, IGSF5, HINT3, MOCS3, USP31, CBX6, ACSM2A, ADAMTS18, MS4A4A, DNAH9, FCRLA, DEFA4, OCLN, ERFE, AKAP19, LAMP5, RAD54L2, CACNA1G, RIPOR3, MT-ND4, TNN, PPP2R5C, GUSB, MDC1, MRPL49, FSTL1, PRKAR1B, ILRUN, DAW1, C10orf53, PRKG1, FAM229A, STXBP4, SLC9A4, GFRA1, GRWD1, SLC14A2, COLGALT1, IGLON5, DLK1, LYPLA2, ZBTB39, CNTN5, H2BC17, TRMT9B, SACK1G, TBX18, PERM1, SMOX, GRM5, SGCD, KLHL25, TMEM132B, PIK3IP1, FAM234B, CEMIP2, GCA, CMKLR2, MCC, C17orf67, ZCCHC14, HIKESHI, CYP3A4, TRPM3, HOXA10, GNA12, ATOX1, NTHL1, EMC9, RPL22L1, IHO1, ANKRD36B, FRMPD2, KCNE5, EVL, NFIB, MGAT3, TWIST1, IL4R, CNTN1, H3C8, RELN, PTPN3, RILP, LAMB2, CXADR, STAG3, ZXDC, CRTC3, MT-ATP8, ACY1, CKMT1B, CEACAM4, KIAA0753, OR51I2, PROB1, ANXA1, PCSK2, ROBO2, CDA, MUC17, ECHDC3, WFDC10A, EAF1, SRSF6, FAM180A, MILR1, CHST12, OPA1, GJD2, PAH, ST18, IL34, ARHGEF11, GAD1, HYDIN, RPS10, CYP27A1, TACC2, PDLIM3, SAR1A, TEKT5, ABCA8, SLC8A3, GRM4, C16orf54, SEZ6L, ENO1, TST, TUBA1A, RPA1, TMBIM4, SPACA6, IGDCC4, PATE4, KAZN, PATE3, GPR152, LARP1, NDUFA1, NRROS, ATP8B3, CDKN1C, CA12, SALL2, CECR2, NAIP, RAD21L1, TRPC6, GRID2, CDH7, SPDYC, TNR, ZNF586, LILRB4, CFAP100, KRT2, PHACTR3, FANCF, ADPRHL1, UBAC1, NLRP14, PEG3, HES2, SYT13, CD5, LSM14B, LIPA, NPAS3, PRPF19, POTEF, CHL1, HCN1, LHX1, MUC6, RIMKLA, SMTN, OR2A7, TMEM132C, KCNH7, DNAJC5G, HIVEP3, NCKAP5L, SLPI, CSMD2, KBTBD6, ATP1A2, SLIT3, H3C7, WHRN, SPRY4, WNK2, RHAG, ABCC9, WNT7A, SCNN1A, CSF1, GRIK3, SLAMF1, LENG8, HACD3, CAPN13, SNX27, ARID2, PIP4K2A, RPL18, DYNLL1, TPM3, FGF23, SRCIN1, C3orf52, GUCY1A2, LPCAT2, OR6B1, OR8D1, MCM4, MAGI2, AR, H4C4, BHLHE41, SCN3B, PROS1, MCEMP1, SLC12A1, SLC13A5, ZNF454, EIF2S3, PAMR1, LDLRAD2, MYO18B, RBBP5, TPMT, KCP, CSMD3, ABCD1, CD40LG, MUC1, IFNGR1, PLIN1, CYP4Z1, RNF225, CCDC62, IL17RB, TSPAN33, SYNGAP1, CPOX, SLC16A3, ETNPPL, CD24, TFAP4, APBA1, IRF2BPL, VSTM2A, NTM, DRP2, GOLGA7B, SPTA1, SWI5, EVC2, CAPN8, PRTG, TRPV4, ATP9A, ZNF185, PKHD1L1, GRIA4, PER1, NRBF2, GIGYF1, CORO2B, CWF19L1, KLK2, GNAO1, NANOS1, EPHA1, ADGRL3, TENM1, AKR1C8, CYLC2, HEPHL1, ATF3, LLPH, LMOD1, CD28, HYCC1, PNRC2, SMU1, BOLA2B, PSMD10, IL20RA, GPX6, NPC1L1, SLC67A2, ACADS, RNF31, TSPYL5, ZNF232, NDUFAF3, CPNE3, ARMC9, MLPH, TMC1, TAX1BP3, HKDC1, TIAM2, MED18, MORC1, PODXL, ALDH2, PPEF1, AQP2, TMEM140, HOXD10, SEC14L5, LCP1, SPTB, RELT, EPB41L1, TAS2R46, NTRK2, RCAN2, PAFAH1B2, PPP3CA, SERPINE1, REV1, METTL6, CEACAM1, RMND5A, MIS12, REG3A, MYPN, TLCD3A, SMG8, CLCN7, PKD1L2, DUS1L, PARVA, VEGFC, ACAN, HEMK1, CPNE8, HEG1, FNIP1, EPHA5, RELL1, CXCL3, OTUB2, UBE2U, VSX1, SLA2, CNTNAP5, CCN6, PHEX, TSNAX, PHACTR1, LY6D, OSBP2, COL6A1, CCDC83, NUP210L, ADGRF3, HNRNPLL, HBD, COG8, PXYLP1, PCNX3, ADAMTS6, MYLIP, MS4A3, MUC3A, RNASE1, F7, HMCN2, VCAM1, CRISP1, SLC9C2, MYO7B, HBM, NPIPA1, OR7A10, PAPPA, B4GALNT1, MARCKS, RIMS2, PLPBP, ANO6, MECOM, CNTNAP1, EIF4H, PCDH1, ZFP37, RASD2, PRR5, PRKACG, SLC1A1, TMEM79, WNT4, OR52N5, RBM4B, MSH5, RBM10, ARL11, WDR93, VPREB3, GOLGA6L10, CLVS2, KLK13, CSF2RA, CTNNAL1, HBZ, ARHGEF4, NLRP12, TMPRSS6, ANKRD6, HAGH, SHOX, COL27A1, CBX4, CHRND, LHX4, NECTIN3, SCN5A, DDN, HPN, CEBPZOS, SCIMP, PLA2G7, RNF103, STXBP1, NME8, LRRK1, B4GALNT3, APOO, NR4A3, SLC4A11, ELOVL6, LARGE2, FEM1A, ARHGAP29, SPTBN4, CXorf65, GEM, NBL1, BRICD5, DGKQ, PRSS8, USP54, GSPT2, SLC1A2, FER1L6, MMP28, SULT4A1, GJA4, LPAR1, GABRR3, EPB41L4A, KIAA1217, TNFRSF21, NFU1, OSTM1, FAHD2A, FITM1, H2AC4, NACAD, MPPED2, MT-ND4L, DCLK1, CDCA7L, EBF2, AFG2A, ISCA1, ACCS, DNAH6, NRGN, BMF, ANKRD40, CEBPA, HPX, HHIPL2, CASP2, DCP1A, ASAP3, SLC2A1, SYT8, TCF21, SLC18A2, GPR132, COX15, AMOTL2, BMP4, MMRN1, ZFPM2, IGF2BP3, TMEM120A, RAPGEF1, TLR4, FXYD3, INTS7, FOXP2, HACE1, SPATA31H1, MEGF10, STAT5B, SEMA6A, KIAA0319L, LUM, TMEM59, LTV1, CLGN, PRXL2A, EGFR, EPN3, IFITM10, IER3, PLEKHH1, CD226, TCF3, PI3, TPSAB1, CD163L1, TMT1B, RPE65, DRC7, PFKM, OR4D1, H2AC11, AP3B1, BEST3, C1orf162, GLI3, CNTN2, OR8J2, CCNY, LHFPL6, CPLX2, NDUFB6, ATG9B, ITGAM, ROMO1, ITGA8, SLCO2A1, DHRS2, DBR1, LILRA1, H1-2, NMNAT2, NSMCE3, CRCP, OPRM1, MSTN, ERGIC1, PIGR, GRTP1, SLC24A2, KBTBD8, TP53INP2, CLIC5, CSTL1, ETV1, AGPAT4, TRIM15, TPD52L1, RHCG, DEGS1, KRT78, LRIG3, SLC6A15, ELAPOR1, RAB43, GDPD3, PLAC8, LAMA4, GRAP2, CYSRT1, NOP53, COL6A5, NDUFAF8, PHF2, DGKG, TENT5A, CLCN3, TRIM42, GP6, PSMG3, SCIN, CD6, NKX2-5, COL19A1, ZSCAN29, ZNF14, RIN1, UBE2QL1, MSL3, TCN1, PCDH15, ALDH1A3, TYMP, SIRPB1, TBX1, PLIN5, LGALS2, CHMP4A, MISO1, COL8A1, PPP1R1C, PCDHA10, FCN1, ST8SIA3, RFTN1, TMEM74B, GGT6, MGAT4B, NRK, UROS, TRDN, COL11A1, C19orf67, HGD, GUCA1C, CDKL5, SYT5, DHRS9, TMEM100, SLC34A1, ACAD9, PLOD2, TMCO1, AXL, LRRC47, LRP1B, OPALIN, RASGRF2, CCK, ONECUT2, SIGLEC12, CCR1, RPL37A, SPTSSB, CELSR2, ZBTB22, ZFHX4, KMT2B, WNT10A, PIH1D2, PSMC1, CELF4, PALM2AKAP2, P3H4, GBGT1, ZNF774, MYO10, TRIM16, ZFYVE28, C16orf82, OR52E4, IQCF3, CCDC187, H2BC13, P2RY6, RBM48, ELFN2, COL5A3, OR4K2, FASTKD1, ZBTB37, ZNF683, ITGAX, SLC22A8, FOXO6, ALOX5AP, PNMA2, FGF13, ENDOD1, FER1L5, STMN4, RAB11A, AFDN, SUOX, USH2A, DUOX1, NOTCH4, EIF3C, BLOC1S3, PRPF39, OR2AG1, PLEKHA8, SPRING1, CEACAM21, NPTX1, GYG2, PRTN3, SNCAIP, TIMELESS, PABPN1L, FAP, INO80C, PIGO, PSG4, ARMC12, STMP1, C8orf34, KCND1, H4C8, GBP1, FCMR, RERG, PSD3, SYT14, DLX1, TAF5L, TPI1, BEND4, PHACTR2, CEACAM3, PCYOX1, MSR1, TXNL4A, ARPC2, OLR1, NRCAM, PTPRT, ZNF628, AGAP2, SIM1, ZNF761, SLC6A2, VSIG1, GABBR2, IGDCC3, PLEKHM1, LIN7B, STAB2, TENM4, SORCS1, PCSK5, JAM3, MGAT4C, ARHGEF37, GGA2, SULF2, CDH18, CDH11, INSM1, FYTTD1, TSPO2, FOXI2, CUX2, PPP1R13B, NOL8, BZW1, ANKRD2, SBK3, TMCO2, HOXB6, CEPT1, TRPC4, USP53, DONSON, ISG20L2, METTL4, CAMK2D, UBXN2B, PLEKHG4B, ZSCAN4, PTCHD1, TRPS1, MAPK8IP2, YPEL3, SIPA1L1, MASP1, MMP11, DUOX2, OR4D2, ACTR3B, PABPN1, CAMK1G, HLA-F, MIER1, GLYCTK, C19orf18, SYT6, PIWIL2, CACNA1A, NT5C, C20orf204, SREBF1, UTP14C, POPDC1, TRIM21, SLC38A4, SMCO1, PPAN, MED20, TAFA5, DACH1, CCNQ, PLXDC1, ADAMTS12, OR1I1, DDX55, GADL1, NFIX, FRMPD3, TSKS, GALR1, PRDM6, RIT1, SIGLEC10, DACT3, CEP95, TGM1, LRGUK, CACNA1H, ZNF562, CISH, PCDH7, RPTN, NPRL3, CRABP2, KATNAL1, SERPINA4, RGS10, TAF10, PEX6, ZCCHC4, FFAR2, ELMOD3, LRIT3, INPP4A, MPIG6B, UQCC5, CYS1, PIP5K1B, CLIP2, AHRR, CLEC14A, MTHFR, CARMIL1, DCST1, EXOSC6, ZNF766, SYT12, MSANTD2, GALNT12, SBNO1, FAM227B, TLR7, RBM11, PLEKHH2, DPYSL2, VWA5B1, H4C6, BAZ1B, BAG3, HOXA9, OR10H5, SKI, KCNK10, EGFLAM, TMEM82, ZAP70, DMTN, H3-4, SERPINA1, ZNF384, CTNNA3, EEF1A1, NKAIN2, ITGA11, RHOJ, CELSR1, FAM111A, SCGB1D2, ADGRG7, NPY2R, PPP2R2C, TMEM200C, NUP62, KCNJ16, PCOLCE2, TAOK1, TLN1, SEMA6D, ALDH5A1, IGF2, TM9SF3, CNR1, STRN3, PLIN2, GPR22, GPR55, ENPEP, NXPE3, HLA-DRB5, CPNE5, JMJD8, GLI2, NCS1, PTCRA, CLC, FGFR1, ACP3, PRRT1, MAN1A1, HHIPL1, NKD1, CHRNA2, GPR34, ROBO1, PPP1R3G, POU5F1B, GNAZ, RNF222, TYMS, REEP1, MISP, GABRE, FAT3, KCNJ1, TMEM171, OR5A2, KIAA1549L, SLC6A7, CD300A, TGM3, NCKIPSD, MYO16, ZYG11B, ZNF546, GTPBP6, SMARCD1, MUC5B, TM4SF5, KSR1, CHST9, RCAN1, ACYP1, MISFA, PARD6B, DPYS, ENKUR, MORC4, VTA1, MNDA, NPY1R, TMEM107, KLF11, ABCA12, NUDT19, SGPL1, TMEM33, SPX, APOE, FARP1, TRIM55, SPARC, CRAT, FANCE, MFSD6, KCMF1, CDC42, NUBPL, SIM2, KCTD9, TOR1AIP1, PTPN21, TRIB2, APOL2, TESK1, FUT9, RGS18, ACTA1, CX3CR1, NFKBIE, CCDC185, PLXNA4, OASL, COL11A2, ENTPD3, TOP1, NOVA1, PPP1CB, ZNF688, HMCN1, COL28A1, MYOM3, CALHM4, OR4N5, RAPGEF5, PKHD1, MIB2, MAP1A, CARMIL3, DKKL1, FPR2, THAP11, LAT2, PCDHB16, ATP8B4, NOX4, MEIS1, ASPG, MAPK9, BCL6, ZNG1A, ABLIM3, FAXDC2, ATP13A5, LSM5, SPINK4, HMBS, ZNF83, IL36R, SLX4IP, REXO1, ABCC3, EVA1A, SOBP, CCDC190, SAMD4A, SCFD2, TGFBI, APOB, SLC22A7, LINGO2, DCT, APCDD1, OR56B1, KLF2, NLGN2, SPATA45, TSPAN19, CNTFR, DNAH3, CEP131, GPBAR1, ZNF536, TLE3, ATP2A1, ST8SIA2, OGT, SCGN, FAM135B, CCL23, HSD17B8, ANK2, ARTN, NMNAT1, RENBP, TAL1, BTBD1, UGT3A1, ZNF358, CA3, ODC1, MISP3, RUSC1, MUC16, GAS2L1, ZDBF2, GRIK5, SAMD1, BST1, FSCN1, ASB15, SLC25A48, RASGRP1, HDHD5, TRAPPC3L, HNRNPD, WNK4, GMPR, CDH1, AFAP1L2, ABCC6, ASAH2, SLC24A5, ZNF502, FTO, LEFTY2, GSG1, SLC36A2, TRAPPC2B, ATF4, FGFR4, RGS6, CACNA1C, BROX, HS3ST1, ST6GAL1, CCHCR1, PHYHD1, SINHCAF, HSPA5, SSX2, CFAP65, SUSD5, NCKAP1, H2BC26, MBD2, PRXL2C, PPP1R14B, IMPG1, UBE2G2, PTPN18, TGM2, ADAMTS9, WDR27, RAB3D, SAP18, VPS26A, PHGR1, MLH1, PRSS53, GIPR, AMBN, FKBP1A, SREK1, ITPRIP, CFAP20DC, VPS33A, NFASC, FRG2B, TSHZ3, CCDC181, SMIM35, IFI27L2, TXLNA, KCNE1, DNAH2, DGKI, SPSB1, AGPAT1, PDPN, LRRC74B, LETMD1, SIPA1L3, E2F4, SLC39A4, AKT3, ZNF846, CRIP3, RBPJL, GLT1D1, SHANK1, SPIRE2, SLC22A15, BTNL9, SH2D3C, RALYL, C15orf62, ETV5, STK40, GPR26, C3AR1, KGD4, SASH1, DNAAF8, CD151, OR4F15, PIP5K1C, ANKRD22, SERPINB11, RNF214, SLC25A51, C1orf198, TSPAN12, NF2, CACUL1, ZDHHC22, FAM78B, AQP1, CPNE6, P3H2, FSIP2, GLTP, DHRS3, HBG2, UBE2T, SPNS3, ACTG2, MPL, STAC2, MYH1, MBNL3, LAMB3, NBPF1, ACTN2, GREM1, FOLH1, BIN1, HOXA2, SGSM3, C5AR2, CXCL5, GASK1A, PLEKHG6, NUAK2, PHF13, TNFSF10, NT5DC3, HILPDA, CPEB3, KIR2DL3, PRDX6, RBMX2, GATC, NENF, MGP, PTCH2, RYR2, SLC35F6, MNMIP1, DENND5A, TDRP, CEACAM8, MPV17L, KLRC4, RNPS1, KCNA3, NDOR1, CTNS, LRP4, UQCRH, MMP16, KCNH2, ERMAP, TMPRSS4, SPATA1, TSPAN7, ASIC1, FMO1, POPDC2, RALGPS1, FAM13C, SIAH3, LACC1, SERPINF1, VTN, PLP1, TLCD5, XKR4, SMC1B, RNF26, VASN, GSTM3, POLR2I, CDHR1, SP7, DNAI3, LAPTM4A, NLRP1, ESPN, AK5, DNAJC5B, NEFH, MEPCE, SLC5A2, FCHSD1, GRIN3A, BMP5, KLHDC8A, PPP6R1, MUC19, GPRC5B, SENP5, DOCK3, ASXL3, SNAPC4, CDC26, DERL3, C1QC, TBC1D16, BEGAIN, ZNF444, SERPINB10, C1QA, LEF1, ATP6V1B2, TMEM184C, HERPUD1, MAPK12, MDM2, KCND2, PMPCA, EPB42, ATXN7L1, NDUFS5, PLIN4, RPS16, DYNC2I2, ERICH6B, ASZ1, HSD3B2, HBG1, ZAN, PLD4, PANK1, CYB5R2, FHL1, NDUFB3, PCK2, C4orf17, OR10J1, RGS8, SFN, PPFIBP1, AFAP1, HRG, ST7, S1PR2, KIR2DL4, CADM2, ARMC3, SELP, NCR2, PRRG4, AQP7, TRIM59, PRDM16, CDKN2B, MYO3B, OR4N2, CRLF3, NEURL4, MMAA, RGS11, NPY5R, REELD1, MYBPC2, RNASE2, ICAM5, UCN, PAN3, CCDC33, AP1S3, ZNF784, COL4A6, COL3A1, RASSF8, VAV2, ASXL1, SPDYE2, OTOGL, CBX7, CASR, CPA3, PFDN6, ST6GAL2, CHIT1, RPP25, VGLL3, AGBL4, IRX6, PROSER2, PKP3, TNFAIP8, ERF, AK2, DIPK2B, HIGD1B, ABCC12, GCNT1, KCNJ3, LMBR1L, EMB, STRIP2, OR2L2, AK1, CYP2S1, GPNMB, CPM, MALSU1, LCOR, RRBP1, EFCAB13, PRR13, PTPRE, CBLL1, APOBEC3D, CHST2, DNM2, DISP3, THSD4, GAPDH, SLC17A3, AHNAK2, RING1, ZMYND12, FLT1, CTTN, DUSP22, FBXW9, INKA2, HSPA1A, PGA3, MLXIPL, CHRDL1, SERPINB13, SLC6A4, SCAP, MACC1, MMP8, NRL, LRRC36, CLUL1, CD3E, PRUNE1, IFI30, KLHL11, RPS21, LAMC3, HUNK, SYNC, PGR, TIMM10, L3MBTL4, GALNT5, GPR141, RFESD, APOBEC3H, ZNF587B, KCNB1, DNAJC12, TENM3, NRP2, SOX5, CD74, DPCD, PDIA6, PHETA1, BRSK2, CEP19, TGFB1I1, LILRB3, TSR3, TUBG2, TMED10, ACTC1, SLC30A8, SHLD1, LMAN2, DNAJC3, TNNI1, ANKEF1, XDH, EXOSC7, MTX1, SEM1, GZMK, TMEM154, TIMM8B, MAP3K14, ANGPTL3, TTC39A, COL7A1, AP5B1, ZNF99, PEAR1, MN1, PAX5, ANXA3, AZU1, SCN4A, RORA, TMEM40, PLCG1, ENGASE, GNG11, TRPV6, HAPLN1, SPEG, SLC2A5, A4GALT, UPB1, CUL9, SUSD4, TNS1, MRPL27, USP12, RD3, ROR2, RP1, SLCO1A2, SACK1A, MOBP, PAQR7, RANBP9, PRELID3A, RIC3, PPP1R37, DEF8, GUCA2B, EARS2, LMCD1, RET, PGRMC2, ATP8B2, B3GNT9, LPAR5, PEAK3, CRTAP, TTLL7, IL1R2, CBX5, B3GNT2, ABHD4, SDR16C5, VIL1, FBXW12, DNAJB2, PAX4, LRTM3, PHOX2B, CAT, DAP, COL9A1, TMEM26, TEX26, FAT4, CFAP46, KREMEN2, PDZD8, NTRK3, SCART1, ANKRD31, IDH3A, EFHB, KMT2D, RECQL4, LFNG, MT1X, ANO1, OR51C1, FAM110C, CLEC2L, ALKBH4, ADGB, CTSV, OR2B6, MIS18BP1, ANKDD1B, MBD6, KCNQ5, GP1BA, PTHLH, SIGLEC1, FSD1, MSH6, CEACAM6, TP53TG3D, ACVR1C, FAM186A, MRPL55, TARM1, TAF9B, PHAX, CFAP74, ADRB3, PXT1, LMO3, TMEM182, RAB30, PPIF, DDX19A, TUBB8, LRCH4, TMCO5A, HMGN2, XAGE2, GASK1B, ZNF470, PCYT1B, RNF24, ATG4D, TMEM192, JADE1
Column: 12967_2021_3041_MOESM2_ESM.xlsx-LCF2_P0_05-genename

Paper: PMC8431913 (part 1 of 3)
